Paper: PMC6267628
Gene lists read by software from the paper's tables and supplementary files (Rummagene). Names were converted to human gene symbols, whatever the organism studied; row order is not kept.

Column: ott-11-8381.nxml--Gene
Caption: we determined the correlation with the patients’ smoking status (Table 1), clinical different stages (**Table 2**)  Correlation of PRDX mRNA expression with clinical stages of lung cancer patientsPRDX1PRDX2PRDX3PRDX4PRDX5PRDX6
Genes (6): PRDX1, PRDX2, PRDX3, PRDX4, PRDX5, PRDX6
